Paper: PMC12269243
Gene lists read by software from the paper's tables and supplementary files (Rummagene). Names were converted to human gene symbols, whatever the organism studied; row order is not kept.

Column: 12935_2025_3901_MOESM3_ESM.xlsx-S7_Table-Supplementary_Table_7_The_proteins_in_the_IP_immunoprecipitates_after_HPLC-MS_analysis
Genes (17): AFM APOC1 APOE CFB CP CPQ DBT EGFR GPX5 HLA-B IL1RAP ITIH3 ITIH4 LYZ MARCKSL1 PLG SERPINA10

Column: 12935_2025_3901_MOESM3_ESM.xlsx-S7_Table-Unnamed_1
Genes (383): ABCB7 ABCF1 ACADSB ACOT9 ACSL3 ACTN4 AK4 AKAP8 AKR1B1 AKR7A2 ALDH2 ALDH3A2 ALKBH5 AP2B1 AQR ARCN1 ARID1B ARL1 ARPC2 ARPC4 ATAD3B ATP2B1 ATP5MG ATP6V0A1 AURKB B3GALT6 BAG2 BSG CALD1 CAMK2B CAMSAP3 CAPZA1 CASK CBS CCAR1 CCDC47 CD2BP2 CDC73 CDK5RAP1 CDKN2AIP CEBPZ CEP170 CHERP CHLSN CHORDC1 CHTOP CIT CLN6 CLU CNP COLGALT2 COPB2 COPE COPS4 COQ8A CORO1C CPS1 CPSF2 CPSF4 CRYZ CSNK1A1 CSNK2A2 CSRP2 CTBP1 CUL1 DBN1 DCAKD DDX28 DDX47 DDX50 DDX52 DECR2 DEK DHRS4 DHX29 DHX8 DIS3 DNAH8 DNAJB1 DNAJC9 DONSON DPF2 EGLN1 EHHADH EIF2AK2 EIF2B4 EIF3H EIF3K EIF4A2 EIF4H ELAC2 EMC1 EMC8 EMG1 ENAH ERAL1 ERH ERLIN2 ERP29 ERP44 EXD2 EXOSC10 EXOSC2 EXOSC4 EXOSC6 GCDH GEMIN4 GLDC GLRX3 GMPS GPD2 GRHPR GSPT1 GTF2F2 GTPBP1 GYS1 H1-0 H1-10 HABP4 HACL1 HARS2 HAX1 HBA1 HDAC2 HDGFL2 HDLBP HLTF HMGN2 HMGN3 HNRNPLL HSDL1 IDH3G IGF2BP3 IK IMP3 IMP4 INCENP IRS4 KARS1 KCTD3 KIF11 KIF1C KIF22 KIFC1 KLC1 KPNA1 KRI1 LARP4B LASP1 LEMD2 LIG3 LIMA1 LIMS1 LONP1 LRCH2 LRPAP1 LRRC40 LSM12 LTV1 LYAR MAGED2 MAGOH MAGT1 MAPK1 MAZ MCM2 MCM4 ME2 METTL17 MGST3 MKI67 MOV10 MPG MPLKIP MRI1 MRM3 MRPL14 MRPL15 MRPL2 MRPL24 MRPL27 MRPL3 MRPL38 MRPL39 MRPL4 MRPL43 MRPL45 MRPL49 MRPL54 MRPL58 MRPL9 MRPS11 MRPS14 MRPS15 MRPS18A MRPS21 MRPS24 MRPS25 MRPS26 MRPS28 MRPS33 MRPS35 MRPS5 MTCH1 MTPAP MYEF2 MYO1E NAA15 NADK2 NASP NCBP3 NDUFA10 NDUFAF3 NDUFV1 NFS1 NHP2 NIP7 NMT1 NOL10 NSUN2 NSUN4 NSUN5 NUP160 NUP210 NUP214 NUP35 NUP88 OTUB1 PABPN1 PALS2 PAPOLA PATL1 PDE12 PDK1 PELP1 PES1 PFKL PGM3 PHF6 PIN1 PLRG1 PMPCA PNN POLG POLR2C POP1 PPP1CB PPP1R10 PPP1R12A PPP2CB PPP2R1A PRAF2 PRKAR2A PRPF31 PRPF4 PRRC2B PSMC1 PSMD14 PSMD3 PSMD6 PSMD7 PTGR3 PUF60 PUM1 PURA PUS1 RAB35 RAE1 RANGAP1 RBM10 RBM12 RBM15 RBM22 RBM25 RBM33 RBM34 RBMXL1 RCC1L RDH14 RECQL RFC3 RHOT1 RMDN1 RNASEH2B RNH1 RNPS1 RO60 RPA2 RPL30 RPRD2 RPS27L RRP1 RRP9 SACK1D SART3 SBF1 SCCPDH SCRIB SCYL1 SDHB SEC16A SEC24A SF3A2 SF3B4 SFXN4 SH3GL1 SLC25A12 SLC27A4 SLC30A9 SLC39A7 SMARCA1 SMARCC1 SMARCD1 SMC2 SMC4 SMNDC1 SNRNP40 SNRPB SNRPB2 SNRPF SNTB2 SNW1 SP1 SPART SPTBN1 SRP72 SRPK1 SRSF3 SRSF5 STAU1 STAU2 STRBP STT3B SUB1 SULT1A4 SUMO3 SUPT4H1 SUPT6H SURF2 SUZ12 TAMM41 TBL2 TECR TIA1 TIMM23 TIMMDC1 TMEM165 TOE1 TOMM70 TOP2B TOP3A TPP1 TRIP6 TRMT1 TSG101 TSLIG2 TSSC4 TTLL12 TUBB2B U2AF2 UBAP2 UGGT1 UHRF1 UPF3B USP11 USP7 USP9X VPS29 VWA8 WDR26 WDR43 WDR46 WDR59 WDR77 YTHDC2 YTHDF2 ZC3H14 ZC3H15 ZNF326 ZNF512 ZNF598 ZNF768 ZNF787

Column: 12935_2025_3901_MOESM3_ESM.xlsx-S7_Table-Unnamed_2
Genes (952): A2M AAAS AARS1 AARS2 AASS ABCD3 ABCE1 ACAA2 ACACA ACAD11 ACAD9 ACADM ACAT1 ACIN1 ACLY ACP1 ACTA1 ACTB ACTBL2 ACTL6A ACTN1 ACTR1A ADAR ADIPOQ ADSL AFG3L2 AGK AGL AHCY AHSA1 AIFM1 AIMP1 AK2 ALB ALDH18A1 ALDH1B1 ALDH7A1 ALDH9A1 ALDOA ALYREF AMOT ANP32A ANXA11 ANXA7 AP2A1 AP2M1 APEX1 API5 APRT ARF3 ARF4 ARF5 ARF6 ARG1 ARID1A ARL8A ARL8B ASS1 ATAD3A ATIC ATP1A1 ATP2A2 ATP5F1A ATP5F1B ATP5F1C ATP5PB ATP5PO ATP6V1B2 ATXN2 ATXN2L AURKA BCKDK BCLAF1 BLTP2 BLVRB BMS1 BOP1 BRIX1 BUB3 C1QBP C1RL C3 C4A CA2 CACYBP CAD CALR CALU CAMK2G CAND1 CANX CAPRIN1 CAPRIN2 CAPZB CARM1 CASC3 CBR1 CBX3 CCAR2 CCDC124 CCT2 CCT3 CCT4 CCT5 CCT6A CCT7 CCT8 CDC37 CDC5L CDK1 CFAP20 CFL1 CHCHD3 CHD4 CIRBP CKAP2 CKAP4 CKAP5 CKB CLASP2 CLPB CLPX CLTC CMAS CNN3 CNOT1 COLGALT1 COPA CPNE3 CPOX CPSF1 CPSF3 CPSF6 CPSF7 CPT1A CRNKL1 CS CSDE1 CSE1L CSNK2A1 CSNK2B CTNND1 CTPS1 CTSD CTTN CYB5R1 CYB5R3 CYC1 CYCS CYFIP2 DAP3 DARS1 DARS2 DAZAP1 DBR1 DCAF7 DCD DCTN1 DCTN2 DCXR DDB1 DDOST DDX1 DDX17 DDX18 DDX21 DDX23 DDX27 DDX39A DDX3X DDX42 DDX46 DDX5 DDX6 DHCR7 DHX15 DHX30 DHX36 DHX9 DIDO1 DIRAS2 DKC1 DLAT DLD DLG1 DLST DNAH12 DNAJA1 DNAJA3 DNAJB11 DNAJC10 DNAJC7 DNM2 DNMT1 DOCK7 DPM1 DSC1 DSG1 DSP DYNC1H1 DYNC1LI1 EBNA1BP2 ECHS1 ECI2 EEF1A1 EEF1B2 EEF1D EEF1G EEF2 EFCAB5 EFTUD2 EIF2S1 EIF2S2 EIF2S3 EIF3A EIF3B EIF3C EIF3D EIF3E EIF3F EIF3G EIF3I EIF3L EIF3M EIF4A1 EIF4A3 EIF4B EIF4E EIF4G1 EIF4G2 EIF5A EIF5B ELAVL1 EMC2 EMD ENO1 EP300 EPB41L2 EPRS1 ESYT1 ETF1 ETFA ETFB EWSR1 F5 FABP5 FAF2 FAM120A FARSA FARSB FASN FAT2 FAU FBL FDXR FECH FEN1 FHL1 FIP1L1 FKBP4 FKBP8 FLG FLG2 FLNA FLNB FMR1 FN1 FSCN1 FTSJ3 FUBP1 FUBP3 FUS FXR1 FXR2 G3BP1 G3BP2 GALK1 GANAB GAPDH GARS1 GART GEMIN5 GFM1 GFPT1 GGCT GIGYF2 GLA GLUD1 GMDS GNAI2 GNB4 GNL3 GOT2 GRPEL1 GRSF1 GSN GSR GSTP1 GTF2I GTF3C3 GTPBP4 H1-2 H2AC14 H2AZ2 H2BC18 H2BC21 H3-4 H3-7 HACD3 HADH HADHA HADHB HAT1 HDAC1 HDHD5 HGFAC HK1 HMGN4 HNRNPA0 HNRNPA1 HNRNPA2B1 HNRNPA3 HNRNPAB HNRNPC HNRNPD HNRNPDL HNRNPF HNRNPH1 HNRNPH2 HNRNPH3 HNRNPK HNRNPL HNRNPM HNRNPR HNRNPU HNRNPUL1 HNRNPUL2 HP HP1BP3 HPX HRNR HSD17B10 HSD17B12 HSD17B4 HSDL2 HSP90AA1 HSP90AB1 HSP90B1 HSPA1B HSPA4 HSPA4L HSPA5 HSPA8 HSPA9 HSPD1 HSPE1 HSPH1 HTATSF1 HYOU1 IARS1 IARS2 IDH1 IDH2 IDH3A IDH3B IGF2BP1 IGF2BP2 IGLL5 ILF2 ILF3 IMMT IMPDH1 IMPDH2 IQGAP1 ITIH2 IVD JUP KHDRBS1 KHSRP KIF2A KIF5B KNG1 KPNA2 KPNA3 KPNB1 KRT1 KRT10 KRT14 KRT15 KRT16 KRT17 KRT18 KRT2 KRT5 KRT6A KRT6B KRT74 KRT78 KRT8 KRT9 LAMC1 LANCL1 LAP3 LARP1 LARP4 LARS1 LARS2 LBR LDHA LDHB LEMD3 LETM1 LGALS3BP LIN7B LMNA LMNB1 LMNB2 LONP2 LRPPRC LRRC47 LRRC59 LSM14A LUC7L2 LUM MACROH2A1 MAP4 MAP4K4 MARS1 MAT2A MATR3 MCAT MCCC1 MCCC2 MCM3 MCM5 MCM6 MCM7 MDH2 MECR METTL3 MFAP1 MPHOSPH10 MRE11 MRPL11 MRPL16 MRPL17 MRPL19 MRPL22 MRPL37 MRPL41 MRPL46 MRPL47 MRPL48 MRPL55 MRPS17 MRPS18B MRPS2 MRPS22 MRPS23 MRPS27 MRPS31 MRPS34 MRPS7 MRPS9 MSH2 MSH6 MSI1 MSN MT-CO2 MTCH2 MTDH MTHFD1 MTHFD1L MTHFD2 MTREX MYBBP1A MYH10 MYH9 MYO1B NAA10 NACA NAMPT NARS1 NARS2 NAT10 NCBP1 NCLN NCOA5 NDUFA6 NDUFS1 NDUFS2 NDUFS3 NDUFS8 NFXL1 NIFK NIPSNAP1 NIPSNAP2 NKRF NME1 NME2 NME4 NNT NOB1 NOC2L NOC3L NOL6 NOLC1 NONO NOP10 NOP2 NOP56 NOP58 NPEPPS NPM1 NT5DC2 NUCLEOLIN NUDC NUDT21 NUFIP2 NUMA1 NUP133 NUP153 NUP155 NUP205 NUP93 NUP98 NUSAP1 NXF1 OAT OGDHL OPA1 OTUD4 OXA1L OXSR1 P3H1 PA2G4 PABPC1 PABPC4 PAICS PARP1 PCBP1 PCBP2 PCK2 PCMT1 PCNA PDAP1 PDCD11 PDCD6IP PDHA1 PDHB PDHX PDIA3 PDIA4 PDIA6 PDK3 PEBP1 PECR PFAS PFKM PFKP PFN1 PGAM5 PGK1 PHB1 PHB2 PHGDH PKM PLEC PLOD1 PLS3 PMPCB PNMA5 PNPT1 POLDIP3 POLR1C POLR2A POLR2B POLR2H POLRMT PON1 PPA1 PPAT PPHLN1 PPIA PPIB PPM1G PPP1CA PPP1CC PRDX1 PRDX2 PRDX3 PRDX4 PRDX6 PRKAG2 PRKDC PRKRA PRMT1 PRMT3 PRMT5 PRPF19 PRPF3 PRPF40A PRPF6 PRPF8 PRPS1L1 PRRC2A PRRC2C PRSS1 PRSS3 PSIP1 PSMA1 PSMA3 PSMA4 PSMA7 PSMC2 PSMC4 PSMC5 PSMC6 PSMD1 PSMD11 PSMD12 PSMD13 PSMD2 PSPC1 PTBP1 PTCD3 PTGES3 PTMA PYCR1 PYCR2 PYCR3 QARS1 RAB10 RAB11A RAB13 RAB14 RAB15 RAB1A RAB1B RAB2A RAB5C RAB7A RAB9A RACGAP1 RACK1 RAD21 RAD50 RAF1 RALY RAN RANBP1 RANBP2 RAP1B RARS1 RAVER1 RBBP4 RBM14 RBM17 RBM26 RBM27 RBM28 RBM3 RBM39 RBM45 RBM4B RBM5 RBM6 RBM7 RBM8A RBMX RCC1 RCC2 RDH11 RFC2 RFC4 RHOT2 RMDN3 RNMT RPA1 RPL10 RPL10A RPL11 RPL12 RPL13 RPL13A RPL14 RPL15 RPL17 RPL18 RPL18A RPL19 RPL21 RPL22 RPL22L1 RPL23 RPL23A RPL24 RPL26 RPL27 RPL27A RPL28 RPL29 RPL3 RPL31 RPL32 RPL34 RPL35 RPL35A RPL36 RPL36AL RPL37A RPL38 RPL4 RPL5 RPL6 RPL7 RPL7A RPL8 RPLP0 RPLP2 RPN1 RPN2 RPS10 RPS11 RPS12 RPS13 RPS14 RPS15 RPS15A RPS16 RPS17 RPS18 RPS19 RPS2 RPS20 RPS23 RPS24 RPS25 RPS26 RPS27 RPS28 RPS3 RPS3A RPS4X RPS5 RPS6 RPS7 RPS8 RPS9 RPSA RPUSD3 RRM1 RRP1B RRS1 RSL1D1 RTCB RTRAF RUVBL1 RUVBL2 SACM1L SAFB SAMM50 SARS1 SARS2 SART1 SCAF4 SCO2 SDHA SEC23A SEC23B SEC24B SEC24C SEC31A SEC61A1 SEPTIN7 SERBP1 SERPINB12 SERPINB3 SERPINC1 SERPIND1 SERPING1 SERPINH1 SET SF1 SF3A1 SF3A3 SF3B1 SF3B2 SF3B3 SF3B6 SFPQ SFXN1 SHMT2 SKP1 SLC16A1 SLC25A1 SLC25A10 SLC25A11 SLC25A13 SLC25A24 SLC25A3 SLC25A5 SLC25A6 SLIRP SMARCA2 SMARCA4 SMARCA5 SMARCB1 SMARCC2 SMARCD2 SMARCE1 SMC1A SMC3 SND1 SNRNP200 SNRNP70 SNRPA SNRPA1 SNRPD1 SNRPD2 SNRPD3 SNU13 SPTAN1 SPTLC1 SRM SRP14 SRP68 SRPRB SRRT SRSF1 SRSF10 SRSF2 SRSF4 SRSF7 SRSF9 SSB SSBP1 SSRP1 STIP1 STOML2 STON2 STRAP STT3A SUCLA2 SUPT16H SUPT5H SUPV3L1 SYNCRIP TACO1 TAF15 TALDO1 TARDBP TARS1 TARS2 TBL3 TCOF1 TCP1 TFAM TFG TFRC TGM2 THBS1 THRAP3 TIAL1 TIMM44 TIMM50 TJP1 TJP2 TKT TLN1 TMA16 TMED10 TMEM109 TMEM214 TMEM43 TMPO TOMM40 TOP1 TOP2A TPI1 TPM3 TPR TPX2 TRA2A TRA2B TRAP1 TRIM28 TRMT10C TRMT5 TSLIG3A TSLIG3B TST TUBA1A TUBB TUBB2A TUBB4B TUBB6 TUBG1 TUBGCP2 TUFM TXN TXNDC5 U2AF1 U2SURP UBA1 UBA52 UBAP2L UGDH UPF1 UQCRC1 UQCRC2 UQCRFS1 USP10 USP47 UTP14A UTP18 VARS1 VCP VDAC1 VDAC2 VDAC3 VIM VPS35 VRK1 WDR18 WDR33 WDR82 WRNIP1 XAB2 XPO1 XRCC5 XRCC6 XRN2 YARS1 YARS2 YBX1 YBX3 YLPM1 YME1L1 YTHDF3 YWHAB YWHAE YWHAG YWHAQ YWHAZ YY1 ZC3HAV1 ZFR ZMPSTE24 ZNF207 ZNF638 ZNF691
